Paper: PMC3430588 (part 1 of 3)
Source: Rummagene, which extracts columns of genes from supplementary tables. Genes are given as human symbols even where the study used another organism, and not in the table's order.

Column: 1477-3155-10-16-S2.pdf-0-Gene
Caption: hydrogel alone groups, including up-regulated and down-regulated genes, are shown in Additional files 1, **2**  Additional file 2Down-regulated genes in cells exposed to silver-NP-hydrogel for 24 h. Fold-change is logarithmic ratio (log2 ratio) to expression level in control  Click here for file
Genes (19): ADRA2A, AFAP1L2, ANO3, ARHGAP44, ASIC1, BPIFA3, CLEC14A, DLC1, EDN2, HOXC8, IL17RB, ITGA11, KLRC1, LFNG, NOX4, RASGRP1, SELENOW, TMSB15A, ZBED2

Column: 1477-3155-10-16-S2.pdf-1-LOC1001_33154
Genes (20): BEGAIN, CHRNB3, COL9A3, CPB1, DAPL1, DDIT4L, DOK3, E2F8, F13A1, FGF12, GPR87, GPX1, IKZF4, KLRC2, KRT86, MFAP4, PLCXD3, PRKCB, SMPD3, ZNF594

Column: 1477-3155-10-16-S2.pdf-2-Unnamed_0
Genes (18): ABCA1, ADAP2, BCL3, C10orf95, DLX2, GAS7, KLRC3, MAPK4, MMP12, PHB2, PPDPFL, PPP1R3C, PRRT2, SAMD12, SHOX, SLC29A4, SPATA9, VGLL3

Column: 1477-3155-10-16-S2.pdf-3-Unnamed_0
Genes (23): CFHR1, CNN1, CYP2A13, DEFB129, EED, FAM187B, HPGD, HS6ST3, HSPB2, KLHL1, LXN, MDGA1, MXRA8, MYO5C, OSR2, PRDM12, PROC, SLC4A11, TCIM, TEK, USP11, ZFHX2, ZNF423

Column: 1477-3155-10-16-S2.pdf-5-TTBK1
Genes (19): ANOS1, B3GALT4, DLX4, FGFR3, GABRE, HOXA13, HOXC9, ID2, KLRC4, LMO1, MCM7, NDE1, PGM5, PRRX2, RASD2, REEP2, SKIDA1, SLC45A3, SVOPL

Column: 1477-3155-10-16-S2.pdf-6-NPTX1
Genes (25): ASB9, CA5A, CDC14A, COL15A1, CTSK, FHOD3, GATM, GID4, GKAP1, KRT15, LINGO2, LRP4, LRTM2, MRPL16, MYLK2, NANOS1, NEBL, NPY5R, PLAC8, RFX2, STARD8, THBD, TMEM72, UCN2, ZKSCAN7

Column: 1477-3155-10-16-S2.pdf-7-PDGFRL
Genes (17): ANG, C2orf15, DISP1, EZH2, FGFBP3, FRS3, GPM6B, GTPBP3, HILPDA, HIVEP3, KCNS3, PDZD2, RHBDL3, SLITRK6, SPINK4, TRPA1, ZNF671

Column: 1477-3155-10-16-S2.pdf-8-FPGS
Genes (24): APEX2, CGREF1, DAND5, DCN, EPCAM, FAM110D, GCNT1, GLIPR2, IGFBP2, KNSTRN, MEDAG, MPZL2, MYB, NMU, NR4A3, OIP5, OR7E24, SSH3, STX1A, SYTL5, TNFAIP8, TYMS, VMP1, ZNF550

Column: 1477-3155-10-16-S2.pdf-9-PL-5283
Genes (19): AGBL1, ASCL1, BEND5, CCIN, FAM222B, IGFL2, LGR6, MEX3A, MICAL2, NECAB1, PABPC4L, PROCA1, RRM1, SACK1D, SLCO1C1, STAC2, VIL1, WFDC11, ZNF177

Column: 1477-3155-10-16-S2.pdf-10-MED4
Genes (21): ACADL, ALG8, AMY1C, C11orf86, CDCA8, CDH10, E2F3, GNGT1, GRK5, HDC, IL23A, KANK4, NR4A1, PAQR8, RAVER2, RUFY1, SPNS2, TBC1D24, TMEM25, TRAF5, ZNF692

Column: 1477-3155-10-16-S2.pdf-11-Unnamed_0
Genes (22): BORA, C2CD3, CARMIL2, CDKN2C, CDSN, DND1, DNM3, HHIP, IGFBP5, KLHL29, LUZP2, MYLK, MYOM2, PPEF1, SPATA6L, TAF1C, TBX19, TOGARAM2, WNT4, ZFHX3, ZNF710, ZSCAN1

Column: 1477-3155-10-16-S2.pdf-12-CIT
Genes (21): ADA2, AIG1, BACE1, COX4I2, FBN1, FZD10, HSPA12A, IDNK, IQCH, LHX2, MRNIP, PGCKA1, PIMREG, RAD52, SEMA3D, SLC10A4, TCP10L, TLE6, TSPAN2, TYW5, ZNF48

Column: 1477-3155-10-16-S2.pdf-13-F8A1
Genes (15): BDKRB2, CASP9, CHAF1B, CNFN, EDN1, EID2, GCSH, GGN, LEAP2, P3H2, PIN4, PRCP, SULF2, SV2B, VAV3

Column: 1477-3155-10-16-S2.pdf-14-Unnamed_0
Genes (24): A2M, C1orf56, CNR1, DDX53, ETFDH, FGF18, GFOD1, GNG11, GRM1, GSK3A, HMGB2, KLF9, LGALS7, MST1, NET1, NKX3-1, PBX4, PDE4A, PRR12, S100A2, TCOF1, TGM1, TRPV3, UBALD2

Column: 1477-3155-10-16-S2.pdf-15-Unnamed_0
Genes (17): ABCC6, BAMBI, CACNA2D1, CUZD1, DIO3, HSD11B2, IGLON5, LRRC3B, MECP2, NR4A2, PLAT, RDM1, THAP2, TRIM72, VPREB3, VWDE, ZNF180

Column: 1477-3155-10-16-S2.pdf-16-34119
Genes (19): ABCD4, ADCY9, BORCS7, CMSS1, FA2H, IL15, IRF2BP1, KCNAB3, LDLRAD4, LOXL1, MGP, MKI67, PCED1B, RAB3C, SALL2, SEC31B, SPRYD4, TXNIP, ZNF200

Column: 1477-3155-10-16-S2.pdf-17-Unnamed_0
Genes (22): AR, C1orf162, C1orf198, CCNE1, DRC10, EFEMP1, EID2B, FCER1G, HIF3A, HIRA, ITM2B, KLRG2, PBK, PRDM11, RREB1, SEC24A, SPINK5, SPRY3, SUSD1, SYT12, TAF6, TSPYL4

Column: 1477-3155-10-16-S2.pdf-18-SETD6
Genes (20): ANO8, APBB2, AUNIP, BMAL1, CLDN11, COMTD1, DNAJC25, GPER1, IGF1, INSL4, KCNMB4, PIH1D2, POPDC2, PTGER2, RFX1, SCEL, SPAG5, SSPN, TTC9, ZNF567

Column: 1477-3155-10-16-S2.pdf-19-Unnamed_0
Genes (24): ATP8B3, CCNB2, CRLF1, FAM89B, GARIN5A, GLI3, GNRH1, HECTD2, HPRT1, IL11, MNMIP1, NUP35, PLD4, PRKRA, RBP1, SULF1, SYT17, TEDC2, TMC8, UNC5D, UPB1, WNT5A, ZCCHC10, ZNF486

Column: 1477-3155-10-16-S2.pdf-20-Unnamed_0
Genes (20): ADGRD1, BTG3, CACNA2D1, CCDC190, CMC1, DCP1A, DIO2, DYNLT1, FBXL16, GPHB5, IQCK, KIF18B, PHF10, PLAGL2, RFC4, RIBC2, SAXO1, SLC27A2, SVIP, ZFP62

Column: 1477-3155-10-16-S2.pdf-21-GALC
Genes (21): BCORL1, BRAF, BZW2, CCDC34, EPHA5, HS6ST2, IDI2, JARID2, KAT2A, KCTD16, LIAT1, LILRA1, LONRF2, NUDT19, PDGFRB, PPP2R2B, SLC4A4, SMIM3, TAF12, TNFAIP1, TNS4

Column: 1477-3155-10-16-S2.pdf-22-Unnamed_0
Genes (20): AKAP1, BFSP1, CC2D2B, CDCA7, CRB1, CYB5R2, CYP24A1, DNAI4, FRAT2, GAS2L1, GLP2R, GNAO1, KRT19, PLSCR3, PPM1D, RAB15, RAD21, SETBP1, TNP2, ZC3H12A

Column: 1477-3155-10-16-S2.pdf-23-Unnamed_0
Genes (23): BUD13, CD58, CFAP91, CLEC16A, CNKSR3, DUSP12, E2F2, EFCAB10, FANCA, FEM1B, GTF3A, HEBP1, IKZF2, LAMP3, LLGL1, MATN3, NFKBIA, OCIAD1, ORMDL1, PODXL, SLC34A3, ST6GAL1, TRIM66

Column: 1477-3155-10-16-S2.pdf-24-RACGAP
Genes (16): ARMCX2, CAPN15, CDKN2D, DERA, DRC8, FAIM, FOXS1, MRPS18B, OR11A1, RAB3A, ROBO2, SENP6, SYT15, TIMM21, ZSCAN20, ZYG11A

Column: 1477-3155-10-16-S2.pdf-25-Unnamed_0
Genes (20): ADA, BCKDHB, CELSR2, FKBP2, GARNL3, GPHA2, H1-7, KLRG1, MAGEA1, MKX, NID2, NREP, PITX2, RABEPK, RASSF5, RBPMS2, RNF214, STAG3, TUBA8, ZNF284

Column: 1477-3155-10-16-S2.pdf-26-Unnamed_0
Genes (24): ABHD1, APC2, CCDC87, COL18A1, DEPDC7, EPN2, FAM162A, FANCL, GPR3, HMGN5, HOXB3, MINDY1, MYCBP, OXCT2, PRDM13, SEMA6C, SHC3, SORL1, SPEM2, TIMCC, VCY, XK, XPA, ZCRB1

Column: 1477-3155-10-16-S2.pdf-27-LEPROT_L1
Genes (17): AP5S1, BNIP3, CENPK, COCH, EML1, GGCT, GPR183, KCNJ14, MAP6D1, OGDHL, PAQR6, PC, PLA2R1, PON2, RGL1, TDP1, THAP1

Column: 1477-3155-10-16-S2.pdf-28-PAIP2
Genes (19): AMOTL2, AP3S1, AP4S1, BTBD8, COL4A2, FOXD2, FYCO1, HGSNAT, HIGD1A, KPNA5, LSMEM2, MCEE, NEFH, PLEK2, RELL1, RGCC, SNX6, SPTBN4, TPD52L1

Column: 1477-3155-10-16-S2.pdf-29-TCP11L1
Genes (20): ARL3, BEND3, C12orf60, CHAMP1, CRYL1, ESRP2, IFNE, IL22, MAP2K6, NPRL3, ODAD2, PGAP4, PPP1R1C, RWDD1, STOX1, TRIT1, USP39, ZNF175, ZNF446, ZNF580

Column: 1477-3155-10-16-S6.pdf-0-Unnamed_0
Caption: up-regulated and down-regulated genes, are shown in Additional files 1, 2, 3, 4, 5, **6**  Additional file 6Down-regulated genes in cells exposed to Hydrogel for 24 h. Fold-change is logarithmic ratio (log2 ratio) to expression level in control  Click here for file
Genes (17): BPIFA3, CDC14A, CLEC14A, DOK3, F13A1, HOXC8, IKZF4, IL17RB, KCNH7, KCNS3, MTA2, NOX1, SAMD12, SPRR3, TMEM154, USP11, ZNF319

Column: 1477-3155-10-16-S6.pdf-1-Unnamed_0
Genes (23): AMY1C, ASIC1, BSPRY, C15orf62, CD101, CPB1, DAGLA, HERC3, IRX3, ITGA11, KANSL1, KLRC1, MAGEA1, MTCL1, NECAB1, NUDT12, PNPLA7, SLAMF6, SLC45A3, SPNS2, STMP1, TREML2, ZNF423

Column: 1477-3155-10-16-S6.pdf-2-Unnamed_0
Genes (17): C1orf198, CCDC61, CIMIP1, CSAG2, DEFB129, ESAM, F7, KLRC3, LAMP3, MYO5C, S1PR3, SAXO1, SLC5A12, SOCS2, SPINK4, TMC8, ZNF594

Column: 1477-3155-10-16-S6.pdf-3-Unnamed_0
Genes (25): ADAMTS4, BCORL1, C10orf95, CELA2B, COX4I2, CSMD3, DDIT4L, E2F3, EFCAB10, ELAPOR1, GAS7, GID4, LFNG, MYL10, PHB2, RASD2, RNF214, SPATA9, STX1A, TMSB15A, ZBTB49, ZNF710, ZNF780A, ZNF879, ZSCAN1

Column: 1477-3155-10-16-S6.pdf-4-MDGA1
Genes (19): ART3, B3GAT2, ESF1, FAM222B, FZD10, FZD3, HIF3A, HTR5A, LRATD2, NKX3-1, PLAT, POPDC2, RFX2, RGS9BP, SSH3, SVEP1, TMPRSS12, TRIM74, VWCE

Column: 1477-3155-10-16-S6.pdf-5-Unnamed_0
Genes (17): ABAT, ADAMTS5, ANO3, ATP6V1G2, C1orf56, CELA2A, CLIP4, CYP2A13, DLX4, GKAP1, MNT, NR4A1, NRCAM, RRM1, SCEL, SOX8, TMEM25

Column: 1477-3155-10-16-S6.pdf-6-Unnamed_0
Genes (25): ANO8, AP5S1, AR, ATE1, CCDC68, CILK1, DAND5, EED, GALC, HILPDA, HOXB2, HS6ST1, ITM2B, LIPA, NSG2, PLEKHA7, PRR12, PSCA, TAF1C, TBX15, TSPAN10, XK, ZCRB1, ZNF284, ZNF555

Column: 1477-3155-10-16-S6.pdf-7-Unnamed_0
Genes (19): ASPNAT, CXCL1, FTMT, HEY1, IDNK, LONRF2, PDGFRL, PER2, PPDPFL, PRAG1, RNF122, RNF168, RREB1, RUFY1, SERPINA1, SHFL, TRIM66, UPB1, ZNF737

Column: 1477-3155-10-16-S6.pdf-8-Unnamed_0
Genes (21): ADTRP, AREG, ASB9, BCL3, COL8A2, EIF1B, FBXL16, FRS3, IL17RD, LSMEM1, MBNL3, MID2, PBX4, PRDM12, PRRT3, RAD52, SLC26A11, TTC9, ZNF177, ZNF48, ZNF521

Column: 1477-3155-10-16-S6.pdf-9-MST150
Genes (22): ABCC6, ABCD4, AIG1, APCDD1, ARNT2, C2orf42, DHDH, DPF3, GCSH, HSPA12A, LIAT1, MECP2, NET1, RNF215, SLC4A11, SPRYD4, TRUB1, TYW5, VGLL3, ZKSCAN7, ZNF449, ZNF486

Column: 1477-3155-10-16-S6.pdf-10-ZNF828
Genes (21): ADA2, ADCY10, BFSP1, CACNB1, CMTM8, DND1, E2F8, FAM117B, FAP, MMP12, MRPL16, OXCT2, PLAGL2, SEMA4C, SSPN, TBC1D8B, TIMM21, TMEM129, TRPV3, TSPYL2, WIPI1

Column: 1477-3155-10-16-S6.pdf-11-Unnamed_0
Genes (21): CDSN, CENPK, CHRFAM7A, HCFC2, HOXC9, ID2, IL17RE, JMY, KCNG3, KLRC2, MATCAP1, MEDAG, PCED1B, PRMT2IP, PRRT2, PSKH1, RTN4R, SLC10A4, SPIN4, TAF6, TRIM62

Column: 1477-3155-10-16-S6.pdf-12-Unnamed_0
Genes (21): BHLHE22, C1orf226, CAND2, CTNNBIP1, EID2, FOXD2, GNAO1, GSK3A, MRPS18B, NPRL3, PIP4P2, RFFL, SKIDA1, SPATA6L, TTC7B, UBLCP1, USP54, ZNF354B, ZNF550, ZNF671, ZNG1F

Column: 1477-3155-10-16-S6.pdf-13-Unnamed_0
Genes (18): BEND5, BORCS7, CA5A, CAPN6, CISH, CXCR4, ETNPPL, H3C12, LHX2, MADCAM1, MTMR11, PARP4, RECQL, TFPI2, THAP10, THAP2, TSLP, ZNF200

Column: 1477-3155-10-16-S6.pdf-14-BEND3
Genes (27): ANXA7, ATOH1, BMP7, CARMIL2, CIP2A, CTSK, DDC, FAM162A, FGF12, KLRG1, KLRG2, MINDY1, MNAT1, MPHOSPH6, NR4A3, PAQR8, PCMTD1, REEP2, RHD, RHOH, RIGI, SIGLEC9, SLC31A2, TBC1D24, ZNF442, ZNF618, ZNF790

Column: 1477-3155-10-16-S6.pdf-15-MED4
Genes (22): AFAP1L2, ALG8, CLDN11, CMC1, CNIH1, DNAJC25, EFNA5, EID2B, ENPP4, GPM6B, KLRC4, MBP, POLB, PROSER1, RAB33B, RADIL, RGL1, SELENOW, ST6GAL1, ZBED2, ZC3H12A, ZNF770

Column: 1477-3155-10-16-S6.pdf-16-Unnamed_0
Genes (23): AGBL1, APEX2, CLN8, CNFN, EFR3B, FEM1B, HPRT1, MAP3K10, MYB, NEUROG3, PDGFA, RAD18, RIPPLY2, RPAP1, SENP6, SNRPG, SPTLC3, TMEM72, TP63, TRDN, TSC1, UCN2, ZNF112

Column: 1477-3155-10-16-S6.pdf-17-Unnamed_0
Genes (20): CGREF1, CUZD1, CYRIB, ETFDH, FYCO1, HMGN5, ITGB1BP2, LGR6, LRP4, OSR2, PGAP4, RFTN1, RSPH9, SALL2, SLITRK6, SSX2IP, TLE6, ZFHX3, ZNF777, ZUP1

Column: 1477-3155-10-16-S6.pdf-18-Unnamed_0
Genes (18): AUNIP, BAMBI, CABYR, DISP1, EEF2KMT, G0S2, GLI3, MROH6, MTHFD2L, NUDT9, SEMA3D, SLC29A4, SSBP1, TMEM51, UTP15, ZAN, ZCCHC10, ZNF43

Column: 1477-3155-10-16-S6.pdf-19-GAA
Genes (21): ABHD1, ANGPTL4, BAG4, CASP9, CD93, EZH2, FAM89A, GGA3, GNGT1, LINGO2, LYSET, MMP25, NDUFC2, NOX4, PABPC3, PROC, RAP1B, TBX19, TEX36, THEMIS2, ZNF580

Column: 1477-3155-10-16-S6.pdf-20-Unnamed_0
Genes (22): ADO, ATN1, CBR1, CCT6B, GFOD1, GNG2, GPHB5, GRK5, HS6ST3, IRAK1BP1, LEPROTL1, MGP, NOCT, OIP5, PJA1, PPA1, SCHIP1, ST18, SUN5, TTBK1, TUBA8, ZYG11A

Column: 1477-3155-10-16-S6.pdf-21-Unnamed_0
Genes (17): ABCA10, ACP5, AKAP1, CES2, CHAF1B, DMD, IDI2, KRT3, LRFN3, MPP1, NUDT6, RGCC, SERPINB9, SLC25A24, SPRN, TBL2, ZNF706

Column: 1477-3155-10-16-S6.pdf-22-ZNF268
Genes (21): ARHGAP12, ARPC3, BDKRB2, COL15A1, CRACD, FGF7, HBA2, HERPUD1, LAT2, OR7E24, RAB15, RASGRP4, RORA, SCFD1, SH3TC2, STK40, TESMIN, TRAF5, USP36, ZFP36L2, ZNF557

Column: 1477-3155-10-16-S6.pdf-23-Unnamed_0
Genes (21): ARMCX2, BEGAIN, BEST2, CAPN15, CCZ1B, CDNF, DEPP1, FAM131C, FGGY, KCNAB3, MICAL2, PAG1, PRG4, RAB11FIP4, SEMA6B, THAP1, TMEM170B, TMEM74, TNFAIP1, WDR72, ZNF180

Column: 1477-3155-10-16-S6.pdf-24-Unnamed_0
Genes (23): APLN, CASP5, CLIC2, CLOCK, CTBS, EPCAM, GTPBP3, HEATR5A, HEBP1, IPPK, IRF2BP1, KANSL1L, KLHL29, NFKBIA, RBPMS2, SEMA6C, SLC44A3, SNX6, SPATA2, SRD5A3, SYT5, TECPR2, ZNF697

Column: 1477-3155-10-16-S6.pdf-25-Unnamed_0
Genes (25): AFAP1, ATP8B3, CMSS1, DNM3, EAF2, ETFRF1, GLRB, GNG11, HIC2, KIAA0825, LGALSL, ORMDL1, RIMBP3, RNF2, SGTB, SLC25A22, TAF12, THBD, TIMCC, TOGARAM2, TRIQK, UGP2, WFDC11, XIRP2, ZNF107

Column: 1477-3155-10-16-S6.pdf-26-CCRK
Genes (25): ALDH6A1, C17orf58, CHRNB3, ENY2, EPN2, F8A1, FAM110D, GBP5, GCFC2, IKZF2, KATNAL2, PLA2R1, PRCP, RASL10A, RFX1, SLC25A52, STEAP1, STYK1, SWAP70, TBX1, TMEM8B, ZC3HAV1L, ZNF138, ZNF480, ZNF630

Column: 1477-3155-10-16-S6.pdf-27-Unnamed_0
Genes (23): AEBP1, FAAH2, FAM13C, FKBP2, GARIN2, GSTA2, HSPB2, KNSTRN, NID2, PIH1D2, PITPNM2, PLAC8, PLEKHG4, RABEPK, RTCA, SLC5A3, TBX3, TCF7L2, TDP2, TRMT10C, XPA, ZNF462, ZNF83

Column: 1477-3155-10-16-S6.pdf-28-GLRX
Genes (25): ABRAXAS2, BANK1, BPNT1, BRAF, BZW2, CEP43, CGNL1, DCPS, DRC10, GSTT2, HAUS3, JAKMIP3, MNMIP1, NANOS1, NOS1, PCSK1, PRDM13, SHD, STON1, SULF1, SYT12, TMEM64, VCY, ZNF30, ZNF573

Column: 1477-3155-10-16-S6.pdf-29-KIAA1377
Genes (28): ARL6IP5, BBIP1, DCP1A, DCUN1D3, DNAJC18, DUSP18, EEIG1, FAM149B1, INPP5E, KPNA5, MYNN, MYSM1, PRDM10, RBPJL, SLC48A1, SMARCD3, SUSD1, SYT17, TBC1D8, TBCE, TMEM254, TNS1, UCHL3, USP6NL, ZFHX2, ZNF165, ZNF350, ZNF692

Column: 1477-3155-10-16-S6.pdf-30-Unnamed_0
Genes (5): APC2, CYRIA, GIN1, MED7, RIMKLA

Column: 1477-3155-10-16-S7.pdf-0-Unnamed_0
Caption: and down-regulated genes, are shown in Additional files 1, 2, 3, 4, 5, 6, **7**  Additional file 7Up-regulated genes in cells exposed to Hydrogel for 48h. Fold-change is logarithmic ratio (log2 ratio) to expression level in control  Click here for file
Genes (23): ADAMTS9, ANKRD31, BASP1, C4B, CLEC4A, CRAT, CYP1A1, FOSB, GDF2, MPL, P2RY6, POF1B, PRKAG3, RGSL1, RPS16, SPATA18, SPEF1, TCF15, TMPRSS9, VCX, VCX2, VCX3A, ZNF619

Column: 1477-3155-10-16-S7.pdf-1-LOC100132673
Genes (28): ABCG2, ANPEP, CASP1, CYP11B1, DNAH11, DNAL4, FBLN2, FGL1, FIBIN, HLA-DMA, HOXA3, IFIH1, ISLR, MAFA, NEFM, NYX, POLL, RACK1, RCOR2, RHOB, RPL18A, RPL41, RPLP0, SOS1, ST6GALNAC1, STRA6, SUSD4, YPEL1

Column: 1477-3155-10-16-S7.pdf-2-LOC731275
Genes (27): ACAP3, AGTRAP, AKAP7, AMDHD1, ARSD, ASF1B, C11orf42, C1S, CAPNS1, CNOT12, CRCT1, CTSS, FCHO1, FHL3, GAPDH, NKAIN4, NPB, NYAP2, ORM1, RIMS1, RRAD, SLC12A7, SPATA31G1, SRP14, TAP2, TLE2, TMCC3

Column: 1477-3155-10-16-S7.pdf-3-LCE1D
Genes (5): CABP7, LRSAM1, LY6G5C, MARCO, SCGB3A2

Column: 1477-3155-10-16-S8.pdf-6-TBX15
Caption: genes, are shown in Additional files 1, 2, 3, 4, 5, 6, 7 and **8**  Additional file 8Down-regulated genes in cells exposed to Hydrogel for 48 h. Fold-change is logarithmic ratio (log2 ratio) to expression level in control  Click here for file
Genes (23): ABCD4, ACAA2, ATG14, CRYAA, DEPP1, DHX40, EIF1B, INTS2, MICAL2, PMCH, RECQL, RNF214, SAMHD1, SKIDA1, SVIP, TLCD4, TMEM181, USP11, USP38, ZFP36L2, ZNF429, ZNF676, ZNF85

Column: 1477-3155-10-16-S8.pdf-7-Unnamed_0
Genes (20): ACADL, CAPZA2, CEP43, CIP2A, CRIM1, DNAJC5, EEF2KMT, GALNT4, GNG2, HSPA9, IL17RB, IRAK1BP1, PLEKHA7, PRRX2, SERINC1, SPAG1, TIMM21, TMEM154, ZNF345, ZNF626

Column: 1477-3155-10-16-S8.pdf-8-Unnamed_0
Genes (17): CLIP4, CUL2, IKZF4, KIAA1586, LRATD2, MED7, MNAT1, NAA25, NACA2, NSL1, PLCXD3, PUS7L, SPINK13, STX2, ZIC2, ZNF223, ZNF674

Column: 1477-3155-10-16-S8.pdf-9-APBA3
Genes (17): BPNT1, CBR1, CTAGE1, FAM13C, HMGN5, IPPK, ISL1, ITGA2, LRRC37A3, LSMEM2, LYSMD3, NUDT9, PRR11, SNRPC, TTC14, ZC3H7B, ZNF155

Column: 1477-3155-10-16-S8.pdf-10-Unnamed_0
Genes (19): ABHD10, DDX6, DFFB, DLX5, DMBX1, DMXL1, EIF4E3, GOLIM4, NAP1L1, QKI, RDH11, RHOBTB3, RPL24, TMC8, TUBA8, ZNF107, ZNF117, ZNF233, ZNF251

Column: 1477-3155-10-16-S8.pdf-11-Unnamed_0
Genes (18): ACTR2, ADO, ATF7, BBIP1, C1orf198, CKAP4, FLYWCH2, HEATR5B, KLRC3, SAXO6, SNRPN, SPRYD7, SULT1E1, TCN1, TRAPPC6B, ZNF254, ZNF594, ZNF813

Column: 1477-3155-10-16-S8.pdf-12-Unnamed_0
Genes (21): AP4S1, ATP5F1E, BTN2A1, C15orf40, CHCHD1, CHMP4C, CPSF2, DGKH, EID2, GCNT2, GLIPR1, NDUFAF6, NNT, POLI, RAP1B, SPX, SRP19, THAP5, TRPM6, ZNF431, ZNF525

Column: 1477-3155-10-16-S8.pdf-13-Unnamed_0
Genes (8): CAV2, CCDC74B, CPEB3, DSC3, FAM216A, IFT74, PXMP2, ZNF160

Column: 1477-3155-10-16-S12.pdf-2-Unnamed_0
Caption: to hydrogel alone, were continuously lower-expressed until 48 h exposure (138 genes, Additional file **12**)  Additional file 12Common down-regulated genes in cells exposed to hydrogel for 24 h and 48 h. Fold-change is logarithmic ratio (log2 ratio) to expression level in control  Click here for file
Genes (14): ABCD4, ARNT2, CENPK, EIF1B, ID2, RNF214, RNF215, SKIDA1, TBX15, TMEM129, TRUB1, USP11, ZNF486, ZNG1F

Column: 1477-3155-10-16-S12.pdf-3-PARP4
Genes (14): CIP2A, EEF2KMT, H3C12, IKZF4, IL17RB, LRATD2, MNAT1, PLEKHA7, POLB, RECQL, SNRPG, TIMM21, TMEM154, ZNF442

Column: 1477-3155-10-16-S12.pdf-4-Unnamed_0
Genes (15): BAG4, CBR1, CLIP4, DEPP1, GNG2, HEATR5A, HMGN5, IRAK1BP1, NUDT9, PABPC3, SSBP1, TMC8, TUBA8, ZFP36L2, ZNF43

Column: 1477-3155-10-16-S12.pdf-5-Unnamed_0
Genes (16): ABRAXAS2, ADO, BPNT1, C1orf198, CEP43, EID2, FAM13C, IPPK, KIAA0825, KLRC3, RAP1B, TBX3, TCF7L2, TOGARAM2, ZNF107, ZNF594

Column: 1477-3155-10-16-S13.pdf-0-Unnamed_0
Caption: genes were common to those expressed at hydrogel alone exposure (33 genes, Additional file **13**)  Additional file 13Common up-regulated genes in cells exposed to hydrogel and silver-NP-hydrogel for 48h. Fold-change is logarithmic ratio (log2 ratio) to expression level in control  Click here for file
Genes (23): ABCG2, AGTRAP, AMDHD1, ANPEP, BASP1, CASP1, CRAT, CYP1A1, FBLN2, FGL1, HLA-DMA, HOXA3, IFIH1, MAFA, NPB, RCOR2, RHOB, RPL41, RRAD, SLC12A7, VCX, VCX2, VCX3A

Column: 1477-3155-10-16-S13.pdf-1-Unnamed_0
Genes (7): C1S, CTSS, FIBIN, GAPDH, MPL, NYAP2, TAP2

Column: 1477-3155-10-16-S15.pdf-0-Gene
Caption: signal pathways. Among them, 27 genes were related to mitosis pathway ( Additional file **15**)  Additional file 15Down-regulated genes related to mitosis pathway at silver-NP-hydrogel treatment for 48h  Click here for file
Genes (25): ACTR2, CCNA1, CCNJ, CDC14A, CENPF, CHL1, CIT, CUL2, DIS3, IQGAP2, KIF18B, MYLK2, NOS1, POLI, PRP4K, RASGRP1, RINT1, RPS6KB1, SASS6, TOGARAM2, TUBA8, TUT4, UBE2V2, ZC3H13, ZFP36L2

Column: 1477-3155-10-16-S11.pdf-0-Unnamed_0
Caption: at 24 h exposure continuously showed higher-expression at 48 h (27 genes, Additional file **11**)  Additional file 11Common up-regulated genes in cells exposed to hydrogel for 24 h and 48 h. Fold-change is logarithmic ratio (log2 ratio) to expression level in control  Click here for file
Genes (17): AGTRAP, ANKRD31, ANPEP, CRAT, CYP1A1, FHL3, GDF2, HOXA3, NKAIN4, POLL, PRKAG3, RACK1, RCOR2, RHOB, RPL18A, RPS16, SOS1

Column: 1477-3155-10-16-S11.pdf-1-Unnamed_0
Genes (6): ACAP3, ASF1B, CAPNS1, GAPDH, LCE1D, ORM1

Column: 1477-3155-10-16-S3.pdf-0-Unnamed_0
Caption: alone groups, including up-regulated and down-regulated genes, are shown in Additional files 1, 2, **3**  Additional file 3Up-regulated genes in cells exposed to silver-NPs-hydrogel for 48h. Fold-change is logarithmic ratio (log2 ratio) to expression level in control  Click here for file
Genes (25): CASP1, GCNT3, GPNMB, IFIH1, IFIT2, IFIT3, KLHL41, KRT34, LY96, MT1A, MT1B, MT1F, MT1G, MT1H, MT1X, MT2A, OASL, PSG6, PSG9, PTPRR, SCG5, SH2D5, SPINK1, TM4SF19, TNIP3

Column: 1477-3155-10-16-S3.pdf-1-LOC284344
Genes (24): AGT, C1S, CCL26, CFAP251, CLEC2B, FOLR1, GASK1B, GDF15, HKDC1, IFIT1, IL21R, IL24, MCOLN3, MLPH, MME, PDE2A, PSG1, PSG4, PSG7, PSG8, RTP4, SPANXB1, SPANXD, TM7SF2

Column: 1477-3155-10-16-S3.pdf-2-Unnamed_0
Genes (26): CALHM5, CCL5, COXFA4L3, CSTA, CXCL11, CYRIA, CYTIP, DHX58, DUSP5, GLRA3, HSPB3, IFI44, IL1A, IL2RB, LIPG, MT1M, MX1, OSGIN1, PGM5, PLA2G3, RGS4, RSPO3, SPANXA1, SPP1, SQSTM1, STAT4

Column: 1477-3155-10-16-S3.pdf-3-Unnamed_0
Genes (24): ACSS2, ALDOC, ARL4C, DDX60, DNMT3L, DTNA, EEPD1, F2RL2, FCMR, HERC6, HMOX1, ICAM1, INSIG1, ISG20, MYO16, NRCAM, PCYT2, PPP1R15A, RAP1GAP, RENBP, SAA1, TMEM140, TNFRSF14, TRIML2

Column: 1477-3155-10-16-S3.pdf-4-Unnamed_0
Genes (24): ADGRE1, ADM, CPEB1, CTSL, CTSS, DDIT3, DHCR7, FAM43A, FGFBP1, GSDMC, HLA-DMA, HS1BP3, IL6R, LETM2, MT1E, MVD, PLAAT4, PNMA3, RAB3IL1, RSAD2, S1PR1, SDR16C5, SLC30A1, UAP1L1

Column: 1477-3155-10-16-S3.pdf-5-Unnamed_0
Genes (23): ANKRD29, APOL1, AQP9, ARHGAP20, C1R, CSF2RA, CTSD, DMRT1, ELOVL3, FILIP1, HRK, HSPA6, IDI1, LSS, LTF, MACROD2, NEU1, OLR1, PSG2, SLAMF7, SUN3, TMEM156, UPP1

Column: 1477-3155-10-16-S3.pdf-6-STX11
Genes (25): ABLIM2, ACP5, BEX2, C10orf90, CCN1, DHRS9, ERG28, FABP3, FOLR3, FTL, GLMP, HDAC9, HMCN1, IL6, MAFA, NYAP2, PRKAG2, PSCA, RAB27B, S100P, SLC22A15, SLC67A1, SLC9A9, SMIM29, TOX3
